Paper: PMC9511704
Gene lists read by software from the paper's tables and supplementary files (Rummagene). Names were converted to human gene symbols, whatever the organism studied; row order is not kept.

Column: Table_1.xlsx-diff_anno-ENSEMBL; Table_1.xlsx-diff_anno-SYMBOL
Caption: high expression levels are exhibited in Table 2. All 346 DEGs are presented in **Supplementary Material 1**  Click here for additional data file
Genes (198): TMEM200B LRATD2 DDX52 LYPD6B TMEM140 PPP3R1 FAM184B PTPN20 SLC22A17 GFER ELOVL4 TEDC1 ARID5B ADAT3 FAM162B ODAD3 ALOXE3 NELFE PCDH9 ABCC3 TSPAN8 CCDC144A LRRC52 HNF1B MST1R SERPINC1 AGPAT5 TMEM178A ZNF367 C16orf95 LAMP3 PLA2G10 SERTAD4 HES2 ANKRD53 TNFSF15 ANGPTL4 ESPN ANGPTL7 ARG2 ZSCAN1 CFAP184 TTC39A TRAPPC12 FAM227A LYPD3 MRPL23 C3orf80 MOCOS EDN1 SLC60A1 DEPP1 TYW1B TESC AOX1 INA LDHA ABHD17A TMEM160 SYT8 KCNIP4 ZNF219 SLC5A1 OR2A7 RHPN2 ABLIM3 HPSE TMEM92 SCN1A EPN3 GGNBP2 CCL8 CFAP74 GADD45GIP1 TF FBXL22 EEF1AKMT4 NAPRT MIB2 SMIM31 EFR3B WFDC8 SMN2 OCLN PIGR SLC25A1 BCL2L14 FCRLB S100P FBXO46 BCL2L10 NOS3 ARID5A EDNRB RAD17 TNFRSF14 CLDN4 FZD8 TMEM190 FCER1A KCNJ16 SKI SH2D1A PODXL2 ST3GAL4 LRRC26 MGARP TUBB8 PKD1L3 CHIA GNAO1 TMEM121B CLNK ZDHHC1 RGCC PTPRK TMPRSS13 HSF2BP C15orf62 ASPSCR1 HSPB8 P4HA1 TIMM29 DUSP2 GTF2IRD2B EML5 SLC35C1 HLA-B KLF6 IL13RA2 APOL1 SLC37A2 MED26 HOXB2 UBTD1 EIF3CL SUSD5 PTGES3L PCSK1N NUP210L ELF3 TMEM213 ZNF695 TNNT1 HDGFL2 GAPT ANTKMT PRG4 NOP53 PIK3IP1 HLA-E TCN1 FXYD3 CYTL1 IFI6 COL9A2 ZNF428 SLCO3A1 LIMS4 STC1 TMUB1 SIGLEC10 FOXB1 RASIP1 CREB3L1 FAM43A KIAA1755 FOXP1 C2CD4A GON7 BARX2 SLX9 KIF1A CYP4F11 ERN1 OGFR DUSP1 HOXD10 TAF7L CYBA ZNF503 ASNS SGCD ZNF564 TNFSF10 PANK4 CUTA PCOLCE2 TP53AIP1 H4C11 KCP ALOX15 CD55 MANEAL PDF SDF4 AQP3 IDUA

Column: fendo-13-932339.nxml--ENSEMBL_ID; fendo-13-932339.nxml--Gene_Symbol
Caption: The top 10 upregulated and downregulated genes with high expression levels are exhibited in **Table 2**  Top 10 upregulated and downregulated genes with a high expression levelCREB3L1SLC25A1GADD45GIP1SDF4RGCCHOXB2SKISGCDCYBASLCO3A1LDHADEPP1APOL1CLDN4STC1ARID5BKLF6P4HA1CD55PIGR
Genes (20): LDHA SKI CREB3L1 APOL1 HOXB2 KLF6 ARID5B CYBA CD55 CLDN4 SLC25A1 GADD45GIP1 SDF4 SLCO3A1 P4HA1 SGCD RGCC STC1 DEPP1 PIGR
